Paper: PMC11044056
Gene lists read by software from the paper's tables and supplementary files (Rummagene). Names were converted to human gene symbols, whatever the organism studied; row order is not kept.

Column: mmc1.xlsx-Table_S1A-Unnamed_6
Genes (596): ACLY, ACO1, ACSS2, ACTB, ACTBL2, ACTG1, ACTN1, ACTN4, ADD3, AGRN, AHCY, AHNAK, AHNAK2, ALB, ALDOA, ALYREF, AMOT, ANXA1, ANXA5, AP1G1, AP2A1, AP2A2, AP2B1, AP2M1, AP2S1, APOC3, ARF6, ARHGEF2, ARPC1A, ARPC1B, ARPC3, ARPC4, ARPC5L, ATP5F1A, ATP5F1B, ATP6AP1, ATP6V0D1, ATXN2L, AZGP1, BAZ1A, BLVRB, BOP1, BUD23, BYSL, C11orf98, C1QTNF3, CAD, CAP1, CAPN1, CAPN2, CAPNS1, CAPRIN1, CAPZA1, CAPZB, CASK, CASP14, CAT, CAV1, CAVIN1, CCDC137, CCDC80, CCDC86, CCL26, CCN1, CCN2, CCT2, CCT3, CCT4, CCT5, CCT6A, CCT8, CD44, CD59, CDC42, CDH2, CFAP20, CFL1, CHN2, CHTOP, CIP2A, CIRBP, CKAP4, CKM, CLEC3B, CLIC1, CLIC4, CLTC, CMSS1, CNN3, CNOT1, CNOT12, COG1, COL12A1, COL1A1, COL4A2, COL6A3, COLGALT1, CORO1B, CORO1C, CPN1, CPSF1, CPSF2, CSDE1, CSE1L, CSNK2B, CSPG4, CSRP1, CST2, CSTA, CTNNA1, CTNNA2, CTNNB1, CTPS1, DARS1, DBN1, DBNL, DCD, DCLK2, DDB1, DDX17, DDX18, DDX21, DDX27, DDX47, DDX5, DDX56, DDX6, DHRS2, DHX15, DHX37, DHX9, DIAPH1, DIMT1, DIPK2A, DMD, DNAJA1, DNM1L, DOCK7, DRG1, DSC1, DSG1, DSP, DST, DYNC1H1, EDC4, EDIL3, EEF1B2, EEF1D, EEF1G, EEF2, EIF2S1, EIF3A, EIF3B, EIF3D, EIF3E, EIF3L, EIF4G2, EIF5B, EIF6, EMP3, ENAH, ENO1, EPB41, EPB41L2, EPB41L3, EPRS1, EPS15, EPS15L1, ERBIN, ERC1, ERH, ETF1, EZR, F13A1, F8, FABP5, FAM120A, FASN, FAU, FBL, FBLL1, FERMT2, FERMT3, FGA, FGB, FGG, FHL1, FHL2, FIP1L1, FLII, FLNA, FLNB, FLNC, FLOT1, FLOT2, FN1, FOXG1, FRG1, FRYL, FSCN1, G3BP1, G3BP2, G6PD, GAPDH, GAR1, GART, GBP1, GCN1, GFPT1, GNL1, GNL2, GPC1, GPRC5A, GRM4, GSN, GTPBP4, H1-10, H1-2, H3C15, H4C1, HABP2, HAPLN1, HBA1, HBEGF, HK1, HMGA1, HMGB2, HNRNPA0, HNRNPA2B1, HNRNPA3, HNRNPD, HNRNPDL, HNRNPH3, HNRNPK, HNRNPL, HNRNPM, HNRNPR, HNRNPU, HNRNPUL2, HP1BP3, HRNR, HSP90AA1, HSP90AB1, HSP90B1, HSPA4, HSPA5, HSPA8, HSPA9, HSPB1, HSPD1, HSPG2, HTRA1, IARS1, IGF2, IGFBP2, ILF2, ILK, IMPDH2, INTS3, IPO4, IPO5, IPO7, IQGAP1, IQGAP2, IQGAP3, ISOC1, ITGA5, ITGAV, ITGB1, ITGB5, JUP, KANK2, KDM5A, KIF14, KIF5B, KPNB1, KRT1, KRT10, KRT14, KRT16, KRT19, KRT2, KRT33A, KRT34, KRT5, KRT79, KRT8, KRT9, LARS1, LASP1, LBR, LDHA, LDHB, LGALS1, LIMA1, LIMS1, LMNA, LMNB1, LRPPRC, LSG1, LTBP2, LTBP4, LTF, LTV1, LUZP1, LYZ, MACF1, MAGEA4, MAGEB2, MATR3, MDK, MFGE8, MICAL3, MSN, MYADM, MYBBP1A, MYH10, MYH9, MYL1, MYL6, MYO1B, MYO1C, NACA, NAGPA, NAP1L1, NCAPD2, NCKAP1, NES, NGDN, NIFK, NOB1, NOC2L, NOG, NOL12, NOL7, NOLC1, NONO, NOP16, NOP2, NPM1, NUCLEOLIN, NUMA1, NXF1, OR1N2, OXSM, P3H1, PABPC1, PABPN1, PAICS, PALLD, PARD6G, PARVA, PARVB, PCBP1, PCDHGA4, PCNT, PDIA6, PDLIM4, PDLIM5, PDLIM7, PEAK1, PES1, PFN2, PGK1, PHB1, PHB2, PHLDB1, PHLDB2, PIGR, PIP4K2A, PKM, PLAU, PLEC, PLEK, PLOD1, PLOD3, POLR1C, POLR2B, POSTN, PPFIA1, PPFIBP1, PPIA, PPIE, PPP1CA, PPP1R12A, PPP1R13L, PPP1R9B, PPP2R1A, PRDX1, PRDX6, PRG4, PRKACG, PRKDC, PRPF8, PRRC2A, PSMD2, PTK2, PTPRF, PTX3, PURA, PURB, PXDN, PXN, QSER1, RAB34, RACK1, RALY, RAN, RANGAP1, RAP1B, RARS1, RASAL1, RASAL2, RBM15, RBM39, REPS1, RHOG, RIOX1, RNH1, ROCK1, RPL10, RPL11, RPL12, RPL13, RPL14, RPL15, RPL17, RPL18, RPL19, RPL22, RPL23, RPL23A, RPL24, RPL27, RPL27A, RPL28, RPL3, RPL30, RPL31, RPL35, RPL38, RPL4, RPL5, RPL6, RPL7, RPL7A, RPL8, RPL9, RPS10, RPS11, RPS13, RPS14, RPS15, RPS15A, RPS16, RPS17, RPS18, RPS19, RPS19BP1, RPS2, RPS20, RPS23, RPS24, RPS25, RPS27, RPS27L, RPS3, RPS3A, RPS4X, RPS5, RPS6, RPS7, RPS8, RPS9, RPSA, RRBP1, RRP1, RRP12, RSU1, S100A14, S100A6, S100A7, S100A8, S100A9, SART1, SCRIB, SDAD1, SDC4, SEC24A, SELENOH, SEMA3B, SEMA3C, SERBP1, SERPINA1, SERPINB12, SERPINE1, SF3B3, SFPQ, SLC2A1, SLTM, SNIP1, SNRNP200, SNRPA1, SNRPD1, SNRPD2, SNRPD3, SNRPF, SNTB2, SPP2, SPTAN1, SPTBN1, SQSTM1, SRP14, SRSF1, SRSF3, SSBP1, STARD9, STOM, STON2, SUB1, SUV39H2, SVIL, SYNCRIP, SYNE1, TARDBP, TCP1, TENM2, TENM3, TF, TFDP2, TFPI, TFRC, TGFBI, TGM2, THBS1, THRAP3, TIMP3, TINAGL1, TJP1, TJP2, TLN1, TLN2, TMA16, TNC, TNPO1, TNS1, TNS3, TPM1, TPM2, TPM3, TPM4, TRIP12, TRMT112, TSPYL5, TSR1, TTC33, TUBA3E, TUBA4A, TUBB1, TUBB4A, TUBB4B, TUBB6, TXN, UBA6, UPF1, USP7, USP9X, UTP18, UTP3, UTRN, VARS1, VCL, VCP, VDAC1, VDAC2, VIM, VPS35, WBP11, WDFY3, WDR1, XPO1, XPO5, XRCC5, YBX1, YBX3, YWHAE, YWHAG, YWHAH, YWHAZ, YY1AP1, ZC3HAV1, ZG16B, ZNF185, ZNF512, ZNF593, ZYX

Column: mmc1.xlsx-Table_S1B-Unnamed_1
Genes (580): ACLY, ACO1, ACSS2, ACTB, ACTBL2, ACTG1, ACTN1, ACTN4, ADD3, AGRN, AHCY, AHNAK, AHNAK2, ALDOA, ALYREF, AMOT, ANXA1, ANXA5, AP1G1, AP2A1, AP2A2, AP2B1, AP2M1, AP2S1, APOC3, ARF6, ARHGEF2, ARPC1A, ARPC1B, ARPC3, ARPC4, ARPC5L, ATP5F1A, ATP5F1B, ATP6AP1, ATP6V0D1, ATXN2L, AZGP1, BAZ1A, BLVRB, BOP1, BUD23, BYSL, C11orf98, C1QTNF3, CAD, CAP1, CAPN1, CAPN2, CAPNS1, CAPRIN1, CAPZA1, CAPZB, CASK, CASP14, CAT, CAV1, CAVIN1, CCDC137, CCDC80, CCDC86, CCL26, CCN1, CCN2, CCT2, CCT3, CCT4, CCT5, CCT6A, CCT8, CD44, CD59, CDC42, CDH2, CFAP20, CFL1, CHN2, CHTOP, CIP2A, CIRBP, CKAP4, CKM, CLIC1, CLIC4, CLTC, CMSS1, CNN3, CNOT1, CNOT12, COG1, COL12A1, COL1A1, COL4A2, COL6A3, COLGALT1, CORO1B, CORO1C, CPSF1, CPSF2, CSDE1, CSE1L, CSNK2B, CSPG4, CSRP1, CST2, CSTA, CTNNA1, CTNNA2, CTNNB1, CTPS1, DARS1, DBN1, DBNL, DCD, DCLK2, DDB1, DDX17, DDX18, DDX21, DDX27, DDX47, DDX5, DDX56, DDX6, DHRS2, DHX15, DHX37, DHX9, DIAPH1, DIMT1, DIPK2A, DMD, DNAJA1, DNM1L, DOCK7, DRG1, DSC1, DSG1, DSP, DST, DYNC1H1, EDC4, EDIL3, EEF1B2, EEF1D, EEF1G, EEF2, EIF2S1, EIF3A, EIF3B, EIF3D, EIF3E, EIF3L, EIF4G2, EIF5B, EIF6, EMP3, ENAH, ENO1, EPB41, EPB41L2, EPB41L3, EPRS1, EPS15, EPS15L1, ERBIN, ERC1, ERH, ETF1, EZR, F13A1, F8, FABP5, FAM120A, FASN, FAU, FBL, FBLL1, FERMT2, FERMT3, FGA, FGB, FGG, FHL1, FHL2, FIP1L1, FLII, FLNA, FLNB, FLNC, FLOT1, FLOT2, FN1, FOXG1, FRG1, FRYL, FSCN1, G3BP1, G3BP2, G6PD, GAPDH, GAR1, GART, GBP1, GCN1, GFPT1, GNL1, GNL2, GPC1, GPRC5A, GRM4, GTPBP4, H1-10, H1-2, H3C15, H4C1, HABP2, HAPLN1, HBA1, HBEGF, HK1, HMGA1, HMGB2, HNRNPA0, HNRNPA2B1, HNRNPA3, HNRNPD, HNRNPDL, HNRNPH3, HNRNPK, HNRNPL, HNRNPM, HNRNPR, HNRNPU, HNRNPUL2, HP1BP3, HSP90AA1, HSP90AB1, HSP90B1, HSPA4, HSPA5, HSPA8, HSPA9, HSPB1, HSPD1, HSPG2, HTRA1, IARS1, IGF2, IGFBP2, ILF2, ILK, IMPDH2, INTS3, IPO4, IPO5, IPO7, IQGAP1, IQGAP2, IQGAP3, ISOC1, ITGA5, ITGAV, ITGB1, ITGB5, JUP, KANK2, KDM5A, KIF14, KIF5B, KPNB1, LARS1, LASP1, LBR, LDHA, LDHB, LGALS1, LIMA1, LIMS1, LMNA, LMNB1, LRPPRC, LSG1, LTBP2, LTBP4, LTF, LTV1, LUZP1, LYZ, MACF1, MAGEA4, MAGEB2, MATR3, MDK, MFGE8, MICAL3, MSN, MYADM, MYBBP1A, MYH10, MYH9, MYL1, MYL6, MYO1B, MYO1C, NACA, NAGPA, NAP1L1, NCAPD2, NCKAP1, NES, NGDN, NIFK, NOB1, NOC2L, NOG, NOL12, NOL7, NOLC1, NONO, NOP16, NOP2, NPM1, NUCLEOLIN, NUMA1, NXF1, OR1N2, OXSM, P3H1, PABPC1, PABPN1, PAICS, PALLD, PARD6G, PARVA, PARVB, PCBP1, PCDHGA4, PCNT, PDIA6, PDLIM4, PDLIM5, PDLIM7, PEAK1, PES1, PFN2, PGK1, PHB1, PHB2, PHLDB1, PHLDB2, PIGR, PIP4K2A, PKM, PLAU, PLEC, PLEK, PLOD1, PLOD3, POLR1C, POLR2B, POSTN, PPFIA1, PPFIBP1, PPIA, PPIE, PPP1CA, PPP1R12A, PPP1R13L, PPP1R9B, PPP2R1A, PRDX1, PRDX6, PRG4, PRKACG, PRKDC, PRPF8, PRRC2A, PSMD2, PTK2, PTPRF, PTX3, PURA, PURB, PXDN, PXN, QSER1, RAB34, RACK1, RALY, RAN, RANGAP1, RAP1B, RARS1, RASAL1, RASAL2, RBM15, RBM39, REPS1, RHOG, RIOX1, RNH1, ROCK1, RPL10, RPL11, RPL12, RPL13, RPL14, RPL15, RPL17, RPL18, RPL19, RPL22, RPL23, RPL23A, RPL24, RPL27, RPL27A, RPL28, RPL3, RPL30, RPL31, RPL35, RPL38, RPL4, RPL5, RPL6, RPL7, RPL7A, RPL8, RPL9, RPS10, RPS11, RPS13, RPS14, RPS15, RPS15A, RPS16, RPS17, RPS18, RPS19, RPS19BP1, RPS2, RPS20, RPS23, RPS24, RPS25, RPS27, RPS27L, RPS3, RPS3A, RPS4X, RPS5, RPS6, RPS7, RPS8, RPS9, RPSA, RRBP1, RRP1, RRP12, RSU1, S100A14, S100A6, S100A7, S100A8, S100A9, SART1, SCRIB, SDAD1, SDC4, SEC24A, SELENOH, SEMA3B, SEMA3C, SEPTIN11, SEPTIN7, SEPTIN9, SERBP1, SERPINA1, SERPINB12, SERPINE1, SF3B3, SFPQ, SLC2A1, SLTM, SNIP1, SNRNP200, SNRPA1, SNRPD1, SNRPD2, SNRPD3, SNRPF, SNTB2, SPP2, SPTAN1, SPTBN1, SQSTM1, SRP14, SRSF1, SRSF3, SSBP1, STARD9, STOM, STON2, SUB1, SUV39H2, SVIL, SYNCRIP, SYNE1, TARDBP, TCP1, TENM2, TENM3, TF, TFDP2, TFPI, TFRC, TGFBI, TGM2, THBS1, THRAP3, TIMP3, TINAGL1, TJP1, TJP2, TLN1, TLN2, TMA16, TNC, TNPO1, TNS1, TNS3, TPM1, TPM3, TPM4, TRIP12, TRMT112, TSPYL5, TSR1, TTC33, TUBA3E, TUBA4A, TUBB4A, TUBB4B, TUBB6, TXN, UBA6, UPF1, USP7, USP9X, UTP18, UTP3, UTRN, VARS1, VCL, VCP, VDAC1, VDAC2, VIM, VPS35, WBP11, WDFY3, WDR1, XPO1, XPO5, XRCC5, YBX1, YBX3, YWHAE, YWHAG, YWHAH, YWHAZ, YY1AP1, ZC3HAV1, ZG16B, ZNF185, ZNF512, ZNF593, ZYX

Column: mmc1.xlsx-Table_S1C-Unnamed_1
Genes (577): ACLY, ACO1, ACSS2, ACTB, ACTBL2, ACTG1, ACTN1, ACTN4, ADD3, AGRN, AHCY, AHNAK, AHNAK2, ALDOA, ALYREF, AMOT, ANXA1, ANXA5, AP1G1, AP2A1, AP2A2, AP2B1, AP2M1, AP2S1, APOC3, ARF6, ARHGEF2, ARPC1A, ARPC1B, ARPC3, ARPC4, ARPC5L, ATP5F1A, ATP5F1B, ATP6AP1, ATP6V0D1, ATXN2L, AZGP1, BAZ1A, BLVRB, BOP1, BUD23, BYSL, C11orf98, C1QTNF3, CAD, CAP1, CAPN1, CAPN2, CAPNS1, CAPRIN1, CAPZA1, CAPZB, CASK, CASP14, CAT, CAV1, CAVIN1, CCDC137, CCDC80, CCDC86, CCL26, CCN1, CCN2, CCT2, CCT3, CCT4, CCT5, CCT6A, CCT8, CD44, CD59, CDC42, CDH2, CFAP20, CFL1, CHN2, CHTOP, CIP2A, CIRBP, CKAP4, CKM, CLIC1, CLIC4, CLTC, CMSS1, CNN3, CNOT1, CNOT12, COG1, COL12A1, COL1A1, COL4A2, COL6A3, COLGALT1, CORO1B, CORO1C, CPSF1, CPSF2, CSDE1, CSE1L, CSNK2B, CSPG4, CSRP1, CST2, CSTA, CTNNA1, CTNNA2, CTNNB1, CTPS1, DARS1, DBN1, DBNL, DCD, DCLK2, DDB1, DDX17, DDX18, DDX21, DDX27, DDX47, DDX5, DDX56, DDX6, DHRS2, DHX15, DHX37, DHX9, DIAPH1, DIMT1, DIPK2A, DMD, DNAJA1, DNM1L, DOCK7, DRG1, DSC1, DSG1, DSP, DST, DYNC1H1, EDC4, EDIL3, EEF1B2, EEF1D, EEF1G, EEF2, EIF2S1, EIF3A, EIF3B, EIF3D, EIF3E, EIF3L, EIF4G2, EIF5B, EIF6, EMP3, ENAH, ENO1, EPB41, EPB41L2, EPB41L3, EPRS1, EPS15, EPS15L1, ERBIN, ERC1, ERH, ETF1, EZR, F13A1, F8, FABP5, FAM120A, FASN, FAU, FBL, FBLL1, FERMT2, FERMT3, FGA, FGB, FGG, FHL1, FHL2, FIP1L1, FLII, FLNA, FLNB, FLNC, FLOT1, FLOT2, FN1, FOXG1, FRG1, FRYL, FSCN1, G3BP1, G3BP2, G6PD, GAPDH, GAR1, GART, GBP1, GCN1, GFPT1, GNL1, GNL2, GPC1, GPRC5A, GRM4, GTPBP4, H1-10, H1-2, H3C15, H4C1, HABP2, HAPLN1, HBA1, HBEGF, HK1, HMGA1, HMGB2, HNRNPA0, HNRNPA2B1, HNRNPA3, HNRNPD, HNRNPDL, HNRNPH3, HNRNPK, HNRNPL, HNRNPM, HNRNPR, HNRNPU, HNRNPUL2, HP1BP3, HSP90AA1, HSP90AB1, HSP90B1, HSPA4, HSPA5, HSPA8, HSPA9, HSPB1, HSPD1, HSPG2, HTRA1, IARS1, IGF2, IGFBP2, ILF2, ILK, IMPDH2, INTS3, IPO4, IPO5, IPO7, IQGAP1, IQGAP2, IQGAP3, ISOC1, ITGA5, ITGAV, ITGB1, ITGB5, JUP, KANK2, KDM5A, KIF14, KIF5B, KPNB1, LARS1, LASP1, LBR, LDHA, LDHB, LGALS1, LIMA1, LIMS1, LMNA, LMNB1, LRPPRC, LSG1, LTBP2, LTBP4, LTF, LTV1, LUZP1, LYZ, MACF1, MAGEA4, MAGEB2, MATR3, MDK, MFGE8, MICAL3, MSN, MYADM, MYBBP1A, MYH10, MYH9, MYL1, MYL6, MYO1B, MYO1C, NACA, NAGPA, NAP1L1, NCAPD2, NCKAP1, NES, NGDN, NIFK, NOB1, NOC2L, NOG, NOL12, NOL7, NOLC1, NONO, NOP16, NOP2, NPM1, NUCLEOLIN, NUMA1, NXF1, OR1N2, OXSM, P3H1, PABPC1, PABPN1, PAICS, PALLD, PARD6G, PARVA, PARVB, PCBP1, PCDHGA4, PCNT, PDIA6, PDLIM4, PDLIM5, PDLIM7, PEAK1, PES1, PFN2, PGK1, PHB1, PHB2, PHLDB1, PHLDB2, PIGR, PIP4K2A, PKM, PLAU, PLEC, PLEK, PLOD1, PLOD3, POLR1C, POLR2B, POSTN, PPFIA1, PPFIBP1, PPIA, PPIE, PPP1CA, PPP1R12A, PPP1R13L, PPP1R9B, PPP2R1A, PRDX1, PRDX6, PRG4, PRKACG, PRKDC, PRPF8, PRRC2A, PSMD2, PTK2, PTPRF, PTX3, PURA, PURB, PXDN, PXN, QSER1, RAB34, RACK1, RALY, RAN, RANGAP1, RAP1B, RARS1, RASAL1, RASAL2, RBM15, RBM39, REPS1, RHOG, RIOX1, RNH1, ROCK1, RPL10, RPL11, RPL12, RPL13, RPL14, RPL15, RPL17, RPL18, RPL19, RPL22, RPL23, RPL23A, RPL24, RPL27, RPL27A, RPL28, RPL3, RPL30, RPL31, RPL35, RPL38, RPL4, RPL5, RPL6, RPL7, RPL7A, RPL8, RPL9, RPS10, RPS11, RPS13, RPS14, RPS15, RPS15A, RPS16, RPS17, RPS18, RPS19, RPS19BP1, RPS2, RPS20, RPS23, RPS24, RPS25, RPS27, RPS27L, RPS3, RPS3A, RPS4X, RPS5, RPS6, RPS7, RPS8, RPS9, RPSA, RRBP1, RRP1, RRP12, RSU1, S100A14, S100A6, S100A7, S100A8, S100A9, SART1, SCRIB, SDAD1, SDC4, SEC24A, SELENOH, SEMA3B, SEMA3C, SERBP1, SERPINA1, SERPINB12, SERPINE1, SF3B3, SFPQ, SLC2A1, SLTM, SNIP1, SNRNP200, SNRPA1, SNRPD1, SNRPD2, SNRPD3, SNRPF, SNTB2, SPP2, SPTAN1, SPTBN1, SQSTM1, SRP14, SRSF1, SRSF3, SSBP1, STARD9, STOM, STON2, SUB1, SUV39H2, SVIL, SYNCRIP, SYNE1, TARDBP, TCP1, TENM2, TENM3, TF, TFDP2, TFPI, TFRC, TGFBI, TGM2, THBS1, THRAP3, TIMP3, TINAGL1, TJP1, TJP2, TLN1, TLN2, TMA16, TNC, TNPO1, TNS1, TNS3, TPM1, TPM3, TPM4, TRIP12, TRMT112, TSPYL5, TSR1, TTC33, TUBA3E, TUBA4A, TUBB4A, TUBB4B, TUBB6, TXN, UBA6, UPF1, USP7, USP9X, UTP18, UTP3, UTRN, VARS1, VCL, VCP, VDAC1, VDAC2, VIM, VPS35, WBP11, WDFY3, WDR1, XPO1, XPO5, XRCC5, YBX1, YBX3, YWHAE, YWHAG, YWHAH, YWHAZ, YY1AP1, ZC3HAV1, ZG16B, ZNF185, ZNF512, ZNF593, ZYX
